Paper: PMC5788631
Gene lists read by software from the paper's tables and supplementary files (Rummagene). Names were converted to human gene symbols, whatever the organism studied; row order is not kept.

Column: oncotarget-09-2175.nxml--Gene
Caption: gels and transferred onto nitrocellulose membranes. The blots were detected with antibodies against LATS1, LATS**2**  Primary antibodiesLATS1LATS2YAPPhosphorylated YAP (Ser 127)CTGFp53p21GAPDH
Genes (5): YAP1 LATS2 GAPDH CCN2 LATS1

Column: oncotarget-09-2175.nxml--Antibody
Caption: gels and transferred onto nitrocellulose membranes. The blots were detected with antibodies against LATS1, LATS**2**  Primary antibodiesLATS1LATS2YAPPhosphorylated YAP (Ser 127)CTGFp53p21GAPDH
Genes (6): CCN2 LATS2 YAP1 GAPDH LATS1 TCEAL1
